Paper: PMC9452893
Source: Rummagene, which extracts columns of genes from supplementary tables. Genes are given as human symbols even where the study used another organism, and not in the table's order.

Column: fgene-13-982222.nxml--Specificity
Caption: and/or function incorrectly in HCC, thereby providing a crucial attractive target for HCC treatment (**Table 4**)  Expression and target genes of HATs/HDACs in HCCHDAC1CCAAT/enhancer binding protein β (C/EBPβ)hypoxia-inducible factor 1α (HIF-1α)FBP1P53HDAC2integrin αV subunit geneHDAC3ANCRHDAC6HDAC8SIRT1LC3SIRT2SIRT5SIRT6hnRNP A1Ku70SIRT7MEF2DP300DDK1hMOFPCAFGLI1
Genes (5): HDAC1 HDAC2 HDAC3 HDAC8 SIRT1

Column: fgene-13-982222.nxml--HATs_HDACs
Genes (19): FBP1 GLI1 HDAC1 HDAC2 HDAC3 HDAC6 HDAC8 KAT2B KAT8 MAP1LC3A MEF2D MGME1 SIRT1 SIRT2 SIRT5 SIRT6 SIRT7 TP53 UBE3A
